Paper: PMC11973463
Gene lists read by software from the paper's tables and supplementary files (Rummagene). Names were converted to human gene symbols, whatever the organism studied; row order is not kept.

Column: jcp-30-1-41.nxml-Table_3-Mutation
Genes (7): BARD1, BRCA1, BRCA2, CHEK2, MSH6, PALB2, RECQL4
